Gene lists read by software from the paper's tables and supplementary files (Rummagene). Names were converted to human gene symbols, whatever the organism studied; row order is not kept.

Genes (92): LCN15 PARD3B KLHL30 SLIT2 ATF5 TFF1 CFAP70 ANTXR2 CATSPER1 SNX21 TRDN AGMO ARR3 COL8A2 CNTN5 AGBL2 NLGN1 KLHL4 KCNK2 TMEFF2 SSC5D NIBAN3 SLITRK6 IDO1 SEMA3A TFF3 PTPRK SORCS1 HGSNAT KLHDC1 CAV1 SLITRK5 RNF125 CCL5 SAMD5 ITGBL1 ANKRD24 TEX19 NOX5 SLC13A3 PIGZ APOBR CALB1 ZNF605 STAP1 SLC16A8 INPP4B MYO15B SDR42E1 MLLT3 ZNF528 ZNF883 GPC6 PNPLA7 NLRX1 MBP SYTL5 IDO2 TSKS HCLS1 NALF1 SLITRK1 ZNF285 CXCL3 TFCP2L1 CDH8 KASH5 SYT6 LGALS3 BCHE S100P THBS1 C1QTNF3 CD200R1 RINL MIXL1 GNG7 BIRC7 EYA4 HNMT LYVE1 TMEM178A CASP4 CT55 SH3RF1 GAL3ST2 RHOBTB1 ZNF229 PLEKHB1 TAS2R60 OLFM2 CXCL1
Column: CAS-109-3805-s003.xlsx-Sheet1-Table_S3_Genes_increased_by_the_Try-19_phosphorylation_of_SRSF1
Caption: addition, a large number of genes are increased by the Try‐19 phosphorylation of SRSF1 (**Table S3**)  Click here for additional data file

Paper: PMC6272096
